Paper: PMC10201595
Source: Rummagene, which extracts columns of genes from supplementary tables. Genes are given as human symbols even where the study used another organism, and not in the table's order.

Column: mmc1.docx-1-Gene_name
Caption: Multimedia component 1
Genes (22): BLOC1S6, CEP41, COX5A, DCTN6, DECR2, EMC3, EXOSC1, FOXJ3, GNG10, KRCC1, LSM12, MNAT1, OCIAD1, PLRG1, PPIE, PTPN21, TFG, TMEM60, UBE2I, VPS4A, ZMYM1, ZZEF1
